Paper: PMC3880077
Gene lists read by software from the paper's tables and supplementary files (Rummagene). Names were converted to human gene symbols, whatever the organism studied; row order is not kept.

Column: 1479-7364-7-22.nxml--Clade_name
Caption: There are eight human serpin pseudogenes listed in Table **2**  Human SERPIN genesSERPINA1SERPINA2PSERPINA3SERPINA4SERPINA5SERPINA6SERPINA7SERPINA7P1SERPINA9SERPINA10SERPINA11SERPINA12SERPINA13PSERPINA15PSERPINB1SERPINB2SERPINB3SERPINB4SERPINB5SERPINB6SERPINB7SERPINB8SERPINB8P1SERPINB9SERPINB9PSERPINB10SERPINB11SERPINB12SERPINB13SERPINC1SERPIND1SERPINE1SERPINE2SERPINE3SERPINE4PSERPINF1SERPINF2SERPING1SERPINH1SERPINH1P1SERPINI1SERPINI2AGT
Genes (26): SERPINB5, SERPINB11, SERPINB6, SERPINF2, SERPINA6, SERPINE2, SERPINB9, SERPINA3, SERPINA11, AGT, SERPINB1, SERPINA10, SERPINB7, SERPINE3, SERPINB4, SERPINA9, SERPINB12, SERPINB8, SERPINA12, SERPINB10, SERPINA4, SERPINA5, SERPINA7, SERPINB13, SERPINA2, SERPINB2

Column: 1479-7364-7-22.nxml--Gene
Genes (36): SERPINB8, SERPINB3, SERPIND1, SERPINH1, SERPING1, SERPINB13, SERPINA12, SERPINB7, SERPINA6, SERPINB4, SERPINE3, SERPINF1, SERPINF2, SERPINE2, SERPINB11, SERPINB6, SERPINA1, SERPINB10, SERPINI2, SERPINB9, SERPINE1, SERPINB5, SERPINB12, SERPINC1, SERPINA5, SERPINB2, SERPINA10, SERPINA7, AGT, SERPINA3, SERPINA4, SERPINI1, SERPINA2, SERPINA11, SERPINB1, SERPINA9
